Paper: PMC6262360
Source: Rummagene, which extracts columns of genes from supplementary tables. Genes are given as human symbols even where the study used another organism, and not in the table's order.

Column: fphys-09-01581.nxml--Gene
Caption: NY, United States according to the manufacturer’s protocol. RT-PCR primers are shown in Table **1**  Primer used for real-time PCRFoxp3GAPDHIL-10IL-17AIL-23RORγtSGK1SGK2SGK3TNF-α
Genes (6): GAPDH, IL10, IL17A, SGK1, SGK2, SGK3
